Paper: PMC10960395
Gene lists read by software from the paper's tables and supplementary files (Rummagene). Names were converted to human gene symbols, whatever the organism studied; row order is not kept.

Column: 12943_2024_Article_1963.nxml-Table_1-target
Genes (7): CD19, CD22, CD33, ERBB2, TACSTD2, TF, TNFRSF8
